Gene lists read by software from the paper's tables and supplementary files (Rummagene). Names were converted to human gene symbols, whatever the organism studied; row order is not kept.

Genes (745): MRPL57, TMEM156, EIF5B, BCL11A, DDX24, ITSN2, PHTF2, TLK1, PRDM2, TRA2B, PUS7L, SAP30BP, MBP, UBTF, RNF20, ACTB, UVRAG, S100A4, MAP3K1, HNRNPA0, TMBIM4, FAM107B, PRP4K, SP140L, IFI16, RBM25, ALOX5, DEK, KHDRBS1, MRPL14, LNPEP, NCOA3, USP15, DUSP1, STIM2, MIS18BP1, TRIM22, HECTD1, RALGPS2, TMEM14C, RNF213, TRAF3IP3, RPL7L1, TRIP11, CDC40, USP1, GNLY, SAMD9, HNRNPM, SH3GLB1, RNPC3, CD82, NARS1, FCRL3, RBM6, RABEP1, TCF4, MPHOSPH8, H4C3, AGFG1, AHNAK, SPTBN1, ADD3, CAPZB, BACH2, RPAP3, SMC6, PSMB9, MICU2, CDC73, PIK3R1, USP6NL, BLOC1S6, CWF19L2, RAB5C, SHOC2, APLP2, FCRL5, MON2, SMARCA5, TAOK3, DHX9, STRBP, HNRNPA2B1, GNAS, UBE3A, NDUFC1, MARCHF7, ANKRD11, ZEB2, MYL6, CHMP2A, TAOK1, CTDSPL2, TAGLN2, CEP350, ATP10D, TTC14, FAM111B, FCRL2, COMMD8, SKIC3, ZNF148, BTK, HNRNPA3, SPIB, ADH5, EFCAB14, TMED8, GPATCH11, CYBB, APEX1, PPP2R5E, SRRM2, REEP5, ABRACL, HBA2, LAT2, BAZ1B, CAMK1D, KTN1, RNF13, WNK1, SRP54, HERC1, CCDC88C, EIF3A, ZNF24, RNF19A, CALM1, ANKRD36, COX8A, KMT2C, TRIM56, MED13L, CCDC50, BRK1, RB1, ATRX, NDUFC2, BCL2, DNAJC7, AP2B1, CDCA7L, PHF3, ZFP14, FXYD5, ABLIM1, HELZ, LARP7, MYCBP2, CYTH1, MARCHF1, PGAM1, CREBZF, ILF3, SLTM, SERTAD1, AFF1, RIOK3, LBR, TOP2B, ERP29, HP1BP3, SAV1, BAZ2A, ZDHHC21, RSL24D1, STAG2, BRWD1, SHPRH, LY86, TPM4, CBL, KAT6B, PCF11, PSMD4, PTBP3, APBB1IP, HNRNPF, RBM26, NEMF, APOBEC3C, EZR, PRDX1, BRD10, CDK13, PCM1, PDCD10, G3BP1, SPTAN1, RAB8B, TSPAN3, ARGLU1, EML4, ZC3H13, SP140, MXD4, ST8SIA4, TMEM131, TRAF5, FNBP4, LAMTOR1, MARCKSL1, NBPF14, MZT2B, ARHGAP17, CHML, MORC3, GADD45B, TUBGCP2, NAA15, FUBP1, PPP1R10, HLA-DMA, HERPUD1, SKAP1, NBPF12, SNRPD3, VPS13C, ADK, CDC5L, LRRFIP1, KMO, CHD6, AKAP13, SMAP2, AFF3, ATM, UHMK1, MAP4K4, U2SURP, DNAJC8, CHURC1, ANKRD12, ARHGAP15, UPF2, CUL3, ZNF506, SNX5, KIF2A, ARB2A, TGOLN2, TRIM73, MAP3K2, XRCC5, TAPT1, ZCCHC7, VIM, SCAF11, NOC3L, H1-2, SENP6, SRSF11, VPS36, PRKACB, MAP4, GCC2, H1-10, EEA1, SYNCRIP, LCP1, CD48, ATP2B1, EIF1, PARP1, PRKCB, RAD21, RBL2, ZKSCAN1, KAT6A, BIRC3, R3HDM2, GON4L, QKI, TRMT112, MT-ATP6, COPB2, ZNF92, FAM204A, OFD1, BDP1, YPEL5, LSM4, SNX6, ZNF644, IRAK4, DDX17, CD69, C1GALT1, SAFB2, TAF15, CCDC191, ZRANB2, RNASEH2B, NFKBID, COMMD3, TULP4, LTA4H, COL19A1, THOC2, LPGAT1, FAM13B, TMPO, ODF2L, GNAI2, TAP1, TNFAIP8, CHD1, PAWR, PSMB4, SNW1, KLF2, VPS4B, HLA-F, TRIM38, AP3B1, EIF2AK1, SERPINB1, SESN3, BOD1L1, PIKFYVE, YTHDC1, OPTN, SNRNP200, IRF2, PSMG2, RFC1, MAML2, USP34, SECISBP2L, SETX, ARPC1B, IK, PHF20L1, UBXN4, SFT2D2, USP8, LARS1, MIA3, ADARB1, RALBP1, GCA, MYH9, CTSH, ARAP2, TLR10, ZBTB44, HTATSF1, SAFB, SNX29, MGMT, LRRK2, TMEM219, BASP1, JAK1, CHD8, ADD1, PPIP5K2, SMCHD1, BANK1, PDCD6IP, CFLAR, AGL, FGFBP2, DRAM2, ENO1, SMARCE1, DDHD1, CHD7, ACIN1, PRCP, RSF1, RNF7, PRPF8, PRPF40A, ZNF107, S100A6, CDK12, MSI2, PHF21A, C5orf24, KLF3, ETS1, GBP4, XRN1, BTLA, KLF6, UTRN, TCF25, STX7, GLRX, TMED2, VPS35, PNISR, CTR9, IER2, JUNB, DDX27, DOCK8, CENPC, ANP32E, PABPN1, SPPL2B, HLA-DRB5, CIRSR, STAT3, ARL6IP5, MYADM, SDAD1, SRP19, SUDS3, SRPRA, CLEC2D, ZNF91, TXNIP, FOSB, CCDC82, NIN, NUCLEOLIN, KDM4C, MRPS25, ASCC3, LYZ, HSPD1, RPA3, PDS5A, ACBD3, MALT1, NUB1, LUC7L3, MTSS1, BAZ1A, ARL4A, DNAJC10, OSBPL8, ATF7IP, ANP32A, PLAC8, TRIP12, CNOT6L, CSNK1G3, ROCK1, ZNF800, TRMT13, CHD2, PDCD5, RSBN1L, SKAP2, TOP1, ACAP2, H1-4, HNRNPU, PLEK, ZMAT2, HSP90B1, CD46, JCHAIN, USP33, H1-3, RNASE6, CTSS, MCPH1, SLC25A45, PRMT2, EIF4A1, ANKRD36C, REL, TPR, IFRD1, CNTRL, HNRNPD, RPL17, THRAP3, RCAN3, SRSF4, CNOT4, PSIP1, OSTF1, NRIP1, MS4A1, MEF2A, YIPF4, TM9SF2, ERAP2, SMU1, HYCC1, TMED5, EPB41L2, LAPTM5, HLA-DOB, SBDS, MAN1A2, CD81, OSBPL10, APPL1, NDUFB11, UTP3, STAG1, POLR2B, EPB41, SNX1, RBM33, DMTF1, HBB, TCOF1, PUM1, YY1, NIPBL, MRPL20, CCT5, BIN1, RBM5, ZFC3H1, UPF3A, ANKLE2, RSRC1, DARS1, TSC22D3, SYK, DKC1, BIRC6, CXXC5, MCTP2, KIDINS220, EMB, HOOK3, ATXN7L3B, ITPR2, IKZF3, HLA-DPB1, BPTF, RNF115, NKTR, DGKD, IFNAR1, TPM3, PLEKHF2, ANXA6, PAX5, ZNF318, TCL1A, CTCF, COPB1, WAC, PIBF1, NCOR1, NFKBIA, H2AC20, MT-ND6, PLEKHA2, CARD16, LBH, TNRC6B, CELF2, MYL12B, PPP1R3E, GOLGA4, WDR11, UCP2, ZNF770, PMPCB, CHD9, ZNF207, SMC3, ZNF638, CYFIP2, SUZ12, CCAR1, RAN, CAPZA1, NUDC, FNBP1, SMC5, CASP8, RSRC2, PPP1R12A, ZNF33A, NDUFB3, LYST, JMJD1C, NOL8, BTN2A2, SMARCA2, BTG2, HLA-DPA1, ANKRD44, CLINT1, CAST, HSP90AB1, GZMH, ADAM28, MBNL1, SF3B1, PARP14, CELF1, AIDA, SIRAL2, SLC25A3, SUPT16H, FOS, FLNA, VAV3, DDX46, DYNC1I2, SYNRG, PHC3, ITGA4, SWAP70, C1QBP, MBNL2, RERE, RAB30, PTPN1, EPRS1, TAX1BP1, IL32, NSD1, MTPN, TTN, SLA, RSRP1, NASP, S100A9, SERBP1, SMC1A, PRRC2B, CCT6A, SELL, DICER1, PRRC2C, PJA2, CCR7, GSTO1, CAMK2D, PNN, PARVG, ESF1, APOBEC3G, RECQL, HLA-DQA1, PDHB, TTC3, NUCKS1, SRSF3, PRKDC, GLS, SRSF6, SLC16A7, TES, ARID1B, UBR2, ABI1, PKN2, NKG7, MRPL23, CLK1, FAM111A, TBC1D5, CHD4, HLA-DQB1, CSRNP1, GPR183, ZNF708, GTF2I, RBM23, HLA-DRA, PSMB8, KDM5A, PARP15, XRN2, CD83, KMT2A, MIER1, MBD2, SETBP1, ASH1L, PXK, SIPA1L1, PARK7, PLCG2, KPNB1, ZNF292, NDUFV2, ST6GAL1, PTPRC, KYNU, ITGB7, DDX39B, CFAP97, FRYL, ATP6V0E1, PAK2, IFNGR1, TLN1, CLIC1, BCL7A, NUFIP2, SETD2, SFPQ, FCHSD2, DIDO1, HLA-DMB, CDV3, ITPR1, ATOSA, GRB2, MBD4, RASA2, JUN, KIAA0040, SLC39A10, CNPY2, RPS17, AKAP9, PNRC2, KPNA5, TMEM154, BAZ2B, IMP3, ZBED5, CHMP1B, MSN, PHF14, SETD5, MRPL43, ZNF706, YPEL3, USP3, XIAP, N4BP2L2, SP100, RPAP2, YTHDC2, SYNE2, ZFR, SRPK2, POLK, GOLGB1, SAMD9L, PPP1R15A, MACF1, SSB, IMMT, COBLL1
Column: 41514_2024_185_MOESM5_ESM.xlsx-B_naive-name

Genes (256): HLA-DPB1, GZMH, ARL6IP5, RPL3, RPL26, RPL9, EEF1A1, PABPC1, DYNLL1, HNRNPA2B1, GNLY, MT-ND2, PAK2, H3-3A, ANKRD36C, RPL12, PCM1, CAST, TNFAIP8, STOM, ZFP36, ATM, TMBIM6, MYL12A, KLRG1, PLEK, ARPC1B, CD52, TMSB4X, YWHAB, PCBP1, SYNE1, SNX5, CD81, CAP1, MTPN, NHERF1, EEF1G, FTH1, MYL6, ANXA1, BCL7C, SCAF11, RPL23, RPS3A, RPS10, DBI, EMP3, EEF1D, SUMO2, RPS25, TMBIM4, RPS13, S100A10, RPL27, SARAF, YWHAZ, TRAF3IP3, RNF213, MYL12B, MBP, RPS5, HNRNPR, TAP1, CX3CR1, IL2RG, CFL1, PTPRC, ARPC5, CLTA, HLA-DPA1, RPS16, RPS17, UBA52, SAMD3, RPL37A, NAA38, RPL8, RPL21, RPLP2, RPL13, CD2, ASH1L, HLA-C, NFKBIA, TRMT112, PLAC8, FNBP1, RPS7, DDX17, CRIP1, SLFN5, ETS1, PHF3, ARPC3, GNAS, SH3BGRL3, CD69, RPS27A, MT-ATP6, CALM1, DDX18, RPL17, ABHD17A, HCST, JUND, GOLGA4, FXYD5, RPL27A, NUCKS1, PSMB9, LAIR2, HNRNPA3, RPL35A, PRMT2, CDC42EP3, LBR, RPL35, RPS28, PSME1, AKAP9, S100A11, GIMAP7, ARPC2, HNRNPF, SPN, RPS15A, RPL10, JUNB, NKG7, RPL29, RPL34, CD3G, KIF2A, RAP1B, RPLP0, RPL10A, HLA-E, GZMM, ACTR2, RPL23A, UQCRB, TMSB10, TXNIP, RPSA, GZMA, DUSP2, PRF1, OSTF1, HOPX, UBL5, SH2D2A, CD300A, ADD3, ACTG1, RPL39, RPS27L, RPL36A, RPS11, RPL13A, RAC2, RORA, RPS8, MIER1, DDIT4, CIRBP, AHNAK, LUC7L3, MT-CYB, RPS29, ARHGAP25, SELPLG, DNAJC8, C12orf75, RPS19, RBM3, RPL4, RPL18A, XRCC5, TPM3, EIF3E, RPL7, TUBA1A, GBP5, AKAP13, DAD1, ITGB1, SRGN, MSN, ACTB, RPS27, CD164, RPS12, RPLP1, BPTF, MACF1, G3BP2, SYNE2, SERF2, RAD21, EEF2, RPS6, RPL32, NAP1L1, ZEB2, LAIR1, VPS13C, PSMA5, IKZF3, SRRM2, RPL38, CAPNS1, IL32, RPL36, RPS20, ANXA6, IFITM2, RPS18, ITGB2, CLEC2D, KLRB1, EFHD2, PFN1, TPR, TLN1, LCP1, EMB, IL10RA, ITGA4, CSK, HNRNPDL, CD99, HLA-A, PSMA7, STK38, SRSF9, PYHIN1, RECQL, GIMAP4, RPL19, ANKRD12, RPS26, HLA-F, CTSC, S100A6, FOS, FAM107B, RPL31, LRRFIP1, RSRC2, TGOLN2, FGFBP2, ANXA2, CFLAR, S100A4, NUCLEOLIN
Column: 41514_2024_185_MOESM5_ESM.xlsx-CD4_CTL-name

Genes (1887): U2SURP, SRRM2, IWS1, ARL8B, RBX1, PRKCH, KDM5A, DNAJA1, GFM1, PCYT1A, ZBTB7A, PRP4K, POLE3, TAOK1, XPA, TLK1, ZMYND8, SECISBP2, ZMYND11, TXNDC17, SLF2, BLOC1S4, ANKRD17, PSMD10, MEGF9, EDEM1, XIAP, EEIG1, DICER1, ESCO1, NBN, S100A9, SNX6, SRP19, GPATCH2, CNTRL, TARDBP, USP16, RSRP1, TPP2, PRPF6, PHF10, ST6GAL1, PWWP2A, TAPBP, GTF3C6, SMARCA2, JARID2, MDFIC, OFD1, TPR, VAMP8, MTPN, PHC3, QKI, ENTPD4, NUB1, SHOC2, MALT1, UBE2Q1, LTN1, SDF2, TMEM41B, RAB11FIP1, NOP14, CAPZA1, TRAT1, BOD1L1, CHRAC1, PCMT1, PPIP5K2, NCBP3, TGOLN2, SYT11, PPIA, MAP2K2, CCNDBP1, VCPIP1, SSR3, NAA38, KDM3A, MOB1A, RB1, FAM120A, EDEM3, EFCAB14, JUNB, CD2, SH3BGRL, RPS27L, LAPTM5, RALBP1, ZZEF1, SMG7, ATP11B, TRAPPC6B, SLC20A1, GBP3, S100A11, CALM1, FAM78A, CAB39, WDR70, CSGALNACT2, DDX10, STAT4, SIRAL2, SUMF2, NECAP1, YME1L1, SGTB, UTRN, PPM1G, TUBGCP2, FOSB, BID, VPS13D, MPRIP, PYHIN1, TCF25, PPP1R35, COX14, PKIA, GTF2I, TES, HNRNPA3, PSMA5, TNRC6C, CAPRIN1, TMED5, ARL6IP5, NCOA2, CAMK4, RNF168, COX8A, EMB, ZNF33A, CNIH4, HELB, SORL1, DEK, RNF125, GZMH, PSMB8, INO80D, TTN, EMC7, ZBTB4, USP3, ANKRD12, CCNK, PBDC1, ETS1, PLIN2, TRMT13, PHPT1, ZC3H7A, SERPINB1, MAT2B, UBE2Z, TXNL4A, TSPO, STAT1, GLIPR2, ZCCHC9, HNRNPUL1, XRRA1, TRAPPC4, CD81, SSR4, EMP3, KLF2, HLA-DQA1, EEF2, VEGFB, ZCCHC8, SPOCK2, FLNA, TBL1XR1, MSH6, ANKLE2, BCL11B, RNF169, KDM7A, PRRC2C, HIVEP2, TMEM167A, RPN2, XRN2, SIRPG, PPP2R5A, IL6R, PNISR, RAB10, HNRNPLL, LSM8, MZT2B, ZDHHC20, TCHP, UBE2M, FAM50A, FMN1, RTN4, ADAR, TRAPPC1, STK10, GNLY, AP1G1, ARMC1, NFE2L2, RSRC1, SUPT20H, HSPH1, KMT5B, TRAK2, METTL2B, UBE2I, ANKRD39, TRAF5, GOLGB1, EIF3J, CLSTN1, RPL34, PTK2B, LRBA, UBXN7, S100A10, BTN3A1, SSB, HSPD1, HBS1L, WIPF1, LMAN1, SON, GNB1, TMEM14C, RBM26, ATXN2L, UTP23, SAMD9, CCT6A, API5, SLFN5, USP34, KIF2A, OSBPL8, BBIP1, NCOA7, CCAR1, ARCN1, VPS35, TSNAX, ZNF518A, GCC2, AP1S1, RBM17, CCSER2, PDHB, BAG1, LBR, CDK11B, DDIT4, EMC6, ALYREF, TNFRSF1B, CDC5L, DNAJC15, HNRNPH3, SMARCC2, DDX24, N4BP2, VHL, PSIP1, CLIC1, GPR155, USP48, PTCD3, RAB21, MRPS34, DDHD1, TMBIM6, NKAP, SCML4, RBMS1, GOLM2, BRWD1, TNFSF12, SRPRA, BTN3A2, RRM1, SF3A1, TAB2, SF3B1, HACD4, NCBP2, GNAI2, TACC3, THEMIS, KTN1, ARIH1, LUC7L3, ROCK1, MIER1, ZNF281, WWP1, SH3BGRL3, OSTF1, TRNT1, TRIM73, PPCS, ATRX, CALCOCO1, TNFAIP8, RPL17, VCP, RNPC3, TRAPPC10, BNIP2, CD4, SMARCAD1, ATG3, BPTF, BCL7C, METTL17, GBP1, SNU13, S100PBP, LYST, SQSTM1, RC3H1, CCT2, MCPH1, BRD10, DYNLT1, EMG1, PARP14, PTPRC, MRPS26, MYCBP2, MARK3, PLCL2, SMAP1, RBM25, PSMD2, MPLKIP, ZRANB2, RCAN3, DUSP11, SET, CRIP2, ARFGEF1, ZNF721, EBP, RABGAP1L, STAG1, CYB561D2, ACBD6, PLEKHO1, RPAP2, ATXN1, SLC4A7, DUSP1, SETD2, REV3L, BORCS5, PHF11, PREX1, COX17, RUVBL1, HCLS1, DCTN3, HLA-DQB1, EIF3I, TNKS2, STX8, CARD16, NOP10, COPB1, STAG2, STX7, FUBP1, XPC, BCL9L, PGP, SATB1, SCAF11, DYRK2, MAP4K4, NUDC, MAZ, SAMD3, PPIL2, YWHAH, GBP2, VAMP5, NFATC2, COX6A1, PRKX, ITPR2, OGDH, TOP1, SLC30A7, TMED2, PNN, DNAJA2, THOC3, ITPKB, CGGBP1, LYAR, ZBTB24, HDGF, CARD8, RALGAPA1, NR3C1, DOCK2, SNAPC5, NDUFA7, IRF2, HTATSF1, PKN2, RGCC, MLX, MARCHF7, TERF2IP, GLRX5, HSP90B1, FAS, CRNKL1, YLPM1, ILF3, SH3BP5, NFATC2IP, ADD3, HLA-DPB1, DGKA, BUB3, ZNF800, RBPJ, HOXB2, PURA, UPF3A, MRPS28, SUPT6H, DPYD, GPBP1, DOCK10, SH3GLB1, SNRNP200, DIP2A, HNRNPA2B1, CFAP36, TTC17, PIGBOS1, UBQLN1, UTP18, PSMB4, ANKRD36C, ACTR2, YPEL3, RAB14, PPP2R2D, KAT6A, SAMSN1, KRIT1, DCXR, SAFB, GNAS, DOCK8, PPP6R3, WDR33, LIX1L, ANXA1, ANKRD11, ZNF830, PRDM1, CYCS, ADSS2, CKAP2, RASGRP1, RNF214, SMARCA5, SRP54, SMC6, MON2, ZC3H12D, SELPLG, HSPE1, SBDS, POLK, HOOK3, UBE3A, RABEP1, CDK12, SENP6, IGBP1, CD46, NIFK, PIK3C3, PSMB1, CORO1B, MAN1A2, CALM2, MKLN1, MGST3, NDUFB2, FAM76B, RAN, ZNF101, IKZF3, PDCD10, H2AZ2, KGD4, TSLIG2, CD84, NCK2, UBE2A, ERC1, AKAP11, SLC25A3, S1PR1, NAAA, ICE2, PPP1R10, DTD1, USP14, STIM2, KPNA4, SLBP, ACBD3, PCM1, PWP1, MSL1, VPS13C, RBM6, TRIM33, TRMT112, CASK, DDX21, FMR1, RCSD1, APOBEC3C, TFAM, SLU7, TMEM167B, AGFG1, MYO5A, HIPK3, USP1, CREBRF, PHF20L1, SLC38A1, DCP2, ACAT2, EIF2S2, RRP15, RPL4, SPCS3, ZFAND6, NUCLEOLIN, PDCD6, DPP8, SMU1, SMG1, CUTC, PIAS1, ANKRD44, MRPL23, CHD2, HECA, CA5B, CMTM6, FBXL5, MAP4, TOX4, SCFD1, MED4, CPSF2, ZNF207, RFC1, CD63, ANKIB1, C6orf89, FNDC3A, RILPL2, RABAC1, YAF2, BRI3, DDX17, NSMCE3, PGRMC2, KMT2A, SUZ12, MAP3K2, FRYL, RPRD2, CD82, POLR2G, GPR108, TMEM170A, SUDS3, FAM111A, TMPO, AKAP9, TM9SF3, MAP3K5, MAML2, MAL, LNPEP, BLOC1S6, ATP6V0E1, MAPK1, ZBTB38, TMCO1, CD58, FXR1, ZBED5, CCT7, H2AX, ALOX5AP, EMD, HTT, ARHGEF2, HERC4, APC, HNRNPF, SMIM10L1, AAMP, GNAI3, PRR14L, PDIA6, FAM13B, MGMT, AKAP13, RNF6, NCOA1, CD28, SAMD9L, TIPARP, EPRS1, CD69, TLK2, PRPF8, CREBBP, HNRNPU, SEC11C, AP2B1, SNRNP27, SPPL2A, ARK2N, RANBP2, KRR1, NDUFS6, CTCF, TMEM156, IFITM1, SRM, RAB11A, RAD21, ZNF224, GATAD2A, CANX, BTG2, DYNLL1, WDR26, PMM2, TXNL1, SLC39A10, SHPRH, SP140, GATA3, ATP8B2, GTF2A1, IST1, MAD1L1, FUT8, RNH1, EID1, ZNF107, GBP5, HSPA1A, NDUFB3, CHD4, RNASEH2B, IFI16, REST, INPP4A, USP9X, RIGI, WAPL, ACTN4, KANSL1, CASP8, TMEM154, CTDNEP1, NDUFB7, YWHAZ, PBXIP1, SMC5, USP15, EIF2S1, GIMAP4, SMARCC1, PTP4A2, CD96, LYSMD2, IFT38, SPTY2D1, TRIM38, ANP32A, TAOK3, MYO1G, ADK, SMC1A, WBP11, NCK1, ELK3, TNFRSF4, ARHGEF6, CDK2AP2, MACROH2A1, PDE3B, TALDO1, GBP4, AAK1, DYNC1LI1, STIP1, PSMD8, EPM2AIP1, C12orf75, NDUFA8, BZW1, SIT1, EIF4EBP2, RALA, IGF2R, POP5, RAB22A, POU2F2, CCND2, PDS5B, TARS3, NDUFS2, EML4, H2AC20, REXO2, CCDC88C, PUM1, ARL14EP, HBB, NSRP1, R3HDM2, AHSA1, RSF1, MLLT6, RPA2, KMT2C, EIF5B, SDCBP, SSBP4, UBL3, PSMD6, RRAGA, PPP4R2, MT-ND6, AIP, ZNHIT1, GOLGA4, IVNS1ABP, PCF11, LEO1, MORC3, POLR1H, PARK7, PSMB2, ERH, ARHGEF3, CYP20A1, ZFX, N4BP1, CD59, LPP, SKAP1, ORMDL1, SLK, PSMC4, CHMP2B, CTDSP2, PPIG, GTPBP4, ANP32E, ADD1, MSN, NOL9, URI1, HIBCH, CDK6, VCL, RPL7, VPS36, CBLB, FRMD4B, CAST, CASP4, GAPVD1, PSME2, ZBTB1, TGS1, H4C3, TOR1AIP2, PPP1R18, HLA-DRB1, PAK2, SACM1L, RPL36A, MBD2, ERICH1, MARCHF9, SRSF4, PHF6, NEMF, ICOS, CCDC107, CHORDC1, MSL3, PAPOLA, IL17RA, IMP3, CD320, CHD9, ZFC3H1, DNM1L, PTPN11, MBTPS1, PDE7A, MTR, PTPRJ, CTSS, PAFAH1B1, ESYT2, INO80, SUGP2, BECN1, CNPY2, KMT2B, STX17, CTDSP1, SNX20, ANKRD13D, BRCC3, EZR, N4BP2L2, IRAK4, SMARCE1, RCOR3, FHIP2A, CAPNS1, ZC3H4, LRRFIP2, KLF3, IFNAR1, GADD45B, SNRPD3, KLF13, EHMT1, HADHB, HP1BP3, BMS1, RAB29, NFKBIA, PRKCQ, ARGLU1, KLHL24, SYNE3, DIDO1, UBE2Q2, CSNK1G3, UBE2G2, LINS1, ARAP2, TM9SF2, FKBP5, RBM33, P2RY10, ERAP2, TPM4, ATF2, DOCK11, KIAA0040, SP3, CD3G, TNIK, TMEM87A, AGO3, ASNSD1, HOPX, ZC3H6, USP8, ESF1, NIPAL3, ATF7IP, PRDX2, CHMP2A, CYFIP2, LARS1, GRIPAP1, MECP2, RORA, HELLS, NUCKS1, RERE, DMTF1, APPL1, CIAO1, LPIN2, RASA2, RAPGEF1, UBE4A, PHF21A, CDC14A, ATAD1, MPHOSPH8, WNK1, M6PR, PDE4DIP, PPP4C, PFDN6, PSMA3, MAF, CYLD, SETD5, SLFN12L, SP140L, OPTN, HIF1A, RPAIN, RNF19A, GTPBP6, FNBP1, PTPN1, SECISBP2L, PHACTR4, KLRG1, HMGB1, TSPAN14, MBP, STOM, TMOD3, AHCYL1, H1-4, HELZ, PDIA3, PPID, PPP1R14B, EIF2A, CHM, AP3B1, TRAF3IP3, PRDM2, SMAD4, ZNF276, NOL8, AEBP2, TMEM50A, BLTP1, ERCC6L2, LY9, ARID1B, LSM12, HNRNPH1, GOSR1, PHTF2, EXOSC8, HCST, MED13L, NR1D2, ASXL1, RMDN1, STING1, HLA-DPA1, USP53, PPP1R15B, CST7, TMEM245, PBRM1, CHIC2, CSNK2A1, TP53INP1, JUN, RAB6A, PHF14, CEP57, TAF10, EEF1G, GOLGA8A, CDC123, ASXL2, EXOSC9, UHRF2, S100A6, GPBP1L1, CTNNB1, SDHD, MACF1, IDS, C21orf91, TMX3, DYNLL2, CUL3, ZNF451, TIA1, EIF4E3, GIGYF2, TAF15, PTTG1IP, RAP1B, KPNA6, HERC1, RAB3GAP2, RPL21, SRPK2, ITCH, DYNC1I2, CDKN2D, RBBP6, KDM4C, TXNRD1, ZNF217, TOP2B, HSPA9, MYH9, C14orf119, DLG1, UBR5, MTCH1, ATOSA, DNAJC8, IKZF1, DNAJB14, SFT2D2, HNRNPR, CDC73, VIM, SUPT16H, IQGAP2, ENSA, ARF6, NOL7, ANO6, DDX39B, VEZF1, NBPF12, ARIH2, CCR6, CLDND1, ANXA4, COA4, SERPINB9, CLINT1, APOBEC3G, MRPS5, RBM5, CLTC, APLP2, EIF2AK1, HAUS3, SRPK1, AIDA, DYRK1A, LMAN2, GRAP2, TRIM44, MRPL32, COG1, POLR2B, RAB8B, PARP1, ADNP, AGO2, CARS1, TMBIM4, TAX1BP1, GON4L, CNOT4, USP10, UFC1, KPNB1, TXK, GIMAP5, PPP1R15A, OTUD5, KDM2A, ACTL6A, SRSF10, PPHLN1, WAC, CDKN1B, C9orf78, CCDC167, GNB2, ID2, HUWE1, MRPL18, CCNL2, DUS1L, IL32, CREBZF, TULP4, SERINC1, IFT25, NAP1L4, USF3, SUPT5H, RASA3, CEP350, MPHOSPH10, POGZ, PGAM1, PSMB5, SYNE2, JAK1, FKBP3, TC2N, KHDRBS1, BRD4, SETX, ZNFX1, TIPRL, CITED2, ZNF148, ARB2A, TAF1, ECI2, INPP4B, DNAJC10, H1-3, USP33, IPO7, IMMT, COMMD2, PRKDC, MDN1, CEP85L, CEP95, PIK3R1, GCLM, HSP90AA1, NKTR, TDP2, HAPSTR1, NDRG1, METTL4, CUL1, IBTK, IL10RA, ZKSCAN1, TMEM181, JAK3, CNOT8, WASF2, RAD23B, RBM28, TCP11L2, TCERG1, IARS1, ERLEC1, SP100, STIM1, PABPC1, BCL2, BRD1, NUFIP2, ARL4C, ZNF708, TRIM22, OTUD4, LPXN, DHX36, CD7, CCDC186, NDUFC1, HIGD2A, LRPPRC, PHIP, EPB41, ZNF644, NLRC5, FIP1L1, SLMAP, IFI27L2, PYROXD1, RPL7L1, PIK3CA, AFF1, PDS5A, BDP1, TRIM52, SPTBN1, RNF34, OTULIN, RHOF, TTC14, RBL2, ZEB1, SERINC3, TMEM259, RPL39, SPAG9, RIOK3, MYSM1, CCDC91, STXBP3, RDH11, PSMD1, IL2RG, SRSF9, CBLL1, KRCC1, PARP4, DGKD, PFDN2, GLIPR1, MRPL43, CCDC82, H1-2, CHCHD1, MRI1, NCOA3, ZC3H15, AQR, PITPNB, CXCR3, MRPL20, RNF5, IKBKB, EPHA4, MYO1F, MSH3, PLEKHA1, DGKZ, PPP2R5C, ARMCX3, SFXN1, TXNIP, IER2, ME2, MT-CYB, SOCS4, H1-10, NDUFAF3, GPATCH2L, MBNL2, CD226, TIAL1, NAA50, TGFBR2, NFAT5, TMED9, ATP2B1, PLP2, HNRNPL, EP300, GOLGA3, THUMPD1, COPA, ODF2L, SNRPF, TSLIG3B, HECTD1, DYNC1LI2, DERL1, USF2, HM13, CLEC2D, SBNO1, NEDD9, STAT5B, NPEPPS, ING5, ADH5, GLOD4, ZNF638, ANTXR2, MIA3, CDC40, RAB1B, MRFAP1L1, MRPL41, RALGDS, GPATCH11, ASCC3, MRPL51, CUL5, DIAPH1, BTN3A3, BAZ1B, CDC42EP3, LRRC58, SNX1, BBX, CTDSPL2, OGFR, PRH1, PARP8, PRKAR1A, TMX1, TXN2, MRPS16, RIF1, CEBPZ, CUL2, TMEM204, DIMT1, SRSF1, PYCARD, DDX42, MED28, SNRPG, ATXN7L3B, CLIP1, SPEN, COPS4, PLEKHA3, FAM117A, MAP3K1, CBX5, SNRK, ORMDL2, SNW1, FAM204A, AKT3, ZNF652, TMEM238, LYZ, BANF1, SDHC, TRIP11, TTC1, METTL8, TAGAP, VPS4B, TAF3, FBXW2, ATP2B4, TRIM56, RBM43, NUP210, GIMAP2, ICE1, APOL6, TRIM27, MDH1, HSBP1, IL7R, PPP4R3B, GZMM, NBAS, ZBTB20, SYNCRIP, IFITM2, G3BP2, SMC4, SSH2, OGT, RPS6KB1, PSMB9, TXN, RPS6KA3, OXNAD1, EFHD2, XRN1, FBXO11, FOS, LARP4, CDR2, PRKACB, STYX, GPR183, CPSF6, AQP3, DNTTIP2, VTI1A, AGTPBP1, ERGIC2, PNRC2, EZH1, MARK2, CEP135, IRF3, ENOSF1, MED13, RUNX3, ITGA4, LCP2, PSME3, PRKCB, LARP1, PSMD12, DHX9, GLS, IRF2BP2, RPS17, ANKRD36B, RNF115, SSR1, ATXN2, ACTR3, FBXO3, SPN, SMAD2, TEX264, YTHDC1, NDUFV2, MID1IP1, PRRC2B, DAD1, WDR43, HNRNPA0, DNAJC3, SYNE1, UBA6, ACAP2, TLN1, CYTH1, AFTPH, XPO6, GNG5, ITGB1, VMP1, IL16, BRD7, SLF1, HERC2, SCAPER, CAPN2, UBTF, SUPT4H1, ASF1A, SIK3, RABL6, ORAI1, PAIP2, TNFSF10, SAMHD1, SMCHD1, MEAF6, KIAA1143, SMARCD1, FBXW7, RER1, AHCTF1, CALCOCO2, EIF3A, RUNX1, NDUFV3, ITGB7, H2AZ1, SERBP1, RNASEH2C, ZNF267, CSGALNACT1, GIMAP8, TMEM33, PPIB, CCT3, XRCC5, SLC25A45, SMNDC1, PDCD6IP, PTPRA, FAM133B, RSBN1L, GTF3C1, COX20, CDV3, ITGAL, CTBP1, PACS1, TMEM165, PAXBP1, SRSF11, HNRNPH2, FAM89B, USP47, UBXN4, NUMA1, YWHAB, EXOC1, APBB1IP, MSI2, TBC1D4, MANF, HEXIM1, S100A4, KRAS, KIDINS220, MYL6, TWF2, C1GALT1, FYN, UBAP2L, CELF2, CDC42SE1, NCKAP1L, MTDH, ATP6V1D, JMJD1C, ANGEL2, SPTAN1, CHD6, FAM120AOS, RC3H2, ANXA6, B4GALT1, CREB1, NASP, ZC3H13, USP7, SLC75A1, IQGAP1, FBXO22, STK38, MXI1, VDAC3, TSR3, CHD1, DNMT1, DNAJC19, MYL12B, CNOT2, NFX1, LSM6, XPO1, TMEM126B, PHAX, MRFAP1, DBI, LGALS1, CDK13, GRB2, YY1, CSNK1A1, ZNF292, CEP78, IDH2, GLG1, HSP90AB1, PUM2, STRN, CRLF3, ZNF655, PPP1R12A, REL, SLAIN2, CELF1, OCIAD1, EIF5A, YTHDC2, ARID1A, CPNE3, SLC9A9, TMF1, APP, COX5A, CBR1, NFKB1, CRCP, ARHGAP30, CASP8AP2, SLCO3A1, BIRC6, SLIRP, SLC16A7, EIF1, CHCHD7, HNRNPD, RNF213, HDAC1, ABCF1, LAMP2, PRF1, C15orf40, CLK4, KIAA0586, DENND2D, PUS7L, ANKFY1, EIF6, GPRIN3, GIMAP7, DCAF5, GNA13, CWF19L2, MAN2A1, THOC1, CNBP, ST8SIA4, DDX27, RAB27A, ARPP19, DDX18, SLA, SFPQ, PRDX1, NSD1, RNF149, G3BP1, TMED4, NPAT, ZBTB25, HEBP2, HNRNPAB, PCNA, ZNF37A, SEC22C, SCAMP2, PRMT2, PICALM, EFR3A, CD47, ZNF91, ZMAT2, PLEK, FGFR1OP2, CFLAR, CNOT6L, ASH1L, CTSC, DNAJB6, PJA2, NSUN6, S1PR4, ARHGAP25, TRAF1, MAP1LC3B, SKIC3, NDUFAB1, SRP9, LAMTOR5, PLEC, DENR, LRCH3, GMCL1, ZC3H18, GPR174, TRIP12, TAP1, EPC2, POLR3K, CLTA, ZBED11, SMAD3, NHERF1, RB1CC1, CHD8, ARPC1B, ANXA7, LRRFIP1, NIN, VKORC1, PSMC1, ANKRD36, TTC3, SYNRG, BFAR, CD247, TPM3, BAZ1A, TRPM7, EEA1, PSMD7, PHACTR2, SOS1, RPL13A, THAP5, CUX1, HMGA1, RAB8A, FAM107B, SH2D1A, FOXN2, CBL, MRPL14, YIPF4, RAF1, ERN1, LMO4, SLC2A4RG, AHNAK, BIRC3, ISCA2, MAPRE2, ADAM10, THOC2, PCBP1, FMNL1, ACIN1, MLEC, FOXJ3, ILK, ARID4A, ANXA5, NCOR1, PRPF40A, MFHAS1, COPB2, PDCD7, PPP4R3A, ARID2, STK24, WTAP, L3MBTL3, CSNK2A2, STK4, CASP1, TANK, IK, CCPG1, SIN3A, CEBPB, TIMMDC1, ATM, LCP1, NDUFB11, FOXO1, PDCD4, MAP3K4, THRAP3, MRPS18C, KATNBL1, RBL1, UHMK1, EWSR1, PNKP, UBR2, EP400, BLTP2, NDE1, RECQL, SENP5, SLAMF1, IFRD1, MAP7D1, ZFP91, SMG6, TNRC6A, PFKP, ZNHIT6, MBD4, ATP9B, GPI, BCLAF1, ANKRD13A, SEC61B, CCDC47, SLTM, TIGIT, ZBTB11, TRIM4, KIF5B, KAT6B, VPS13A, DHRS7, DAXX, RGS19, HIPK1, ABHD17A, REEP5, BAZ2A, ABLIM1, JUND, ZBTB44, SEC31A, TRIM69, MT-ATP6, RPL31, CHTOP, CCS, PTBP3, WDR48, MIS18BP1, SDF4, COMT, ZNF24, PABPN1, ZHX1, DYNC1H1, FBLN5, WDR82, SEMA4D, GIMAP1, PIBF1, DNAJC21, NIPBL, FCMR, DDX46, ZYG11B, GZMA, PHF3, CSK, TAF7, FNBP4, UBE2K, FBXO34, VPS41, C6orf62, GSPT1, TRRAP, PRDX3, EIF4A1, SNX5, FKBP11, EIF3E, KLF12, HAGH, SUGT1, PPIL4, MAX, ACLY, AP3D1, ZBTB35, NUP50, MRPL34, POLR2A, RAP2B, SS18L2, CTR9, CCT5, PAG1, SFSWAP, SLC25A24, MYDGF, FRA10AC1, MARCKSL1, STK39, ZCCHC17, STAU1, NBPF19, HLA-F, TTC39C, ZFP36L1, SNRPA1, TRANK1, CHD3, TOPBP1, DNAJC1, ZNF106, PLEKHA2, NABP1, CSNK1G2, MYO9A, PHB1, ATF4, RPA3, SMC3, MBNL1, NRDC, MRPL57, ELK4, SNRNP35, FOXN3, MRPL11, CENPC, PXN, CUEDC2, ANXA2, TMX4, MXD4, CCR4, GGA1, RAB37, ROCK2, IL27RA, SMAP2, IPCEF1, SRI, ZFR, ETNK1, GNL3, SMIM7, CPNE1, NARS1, SESN3, MOB3A, CNST, ITSN2, SREK1, KCMF1
Column: 41514_2024_185_MOESM5_ESM.xlsx-CD4_Tcm-name

Paper: PMC11606963 (part 5 of 27)
